Source: Rummagene, which extracts columns of genes from supplementary tables. Genes are given as human symbols even where the study used another organism, and not in the table's order.

Genes (21): CD79A, PTGS2, ITGAM, CTLA4, NOS2, CD8A, CD163, CD86, LAG3, CCL2, CSF1R, BTLA, CD3E, CD3D, PDCD1, HAVCR2, CD68, CD8B, MS4A4A, CCR7, IRF5
Column: 12885_2024_Article_12976.nxml-Table_3-TCGA

Paper: PMC11466037
